Paper: PMC2623312
Gene lists read by software from the paper's tables and supplementary files (Rummagene). Names were converted to human gene symbols, whatever the organism studied; row order is not kept.

Column: cin-6-0449-s1.xls-ListOfGenes-Gene_Name
Caption: then examined to see if they were the same in different disease classes (see **supplementary information**)
Genes (23): AFG2A AGFG1 ANXA4 FBXO36 GNG7 HNRNPM JUNB LRP1B MEIS1 NFU1 PRX RPS16 SLC31A1 SMC2 TBC1D2 ZC3H6 ZNF160 ZNF224 ZNF546 ZNF585A ZNF600 ZNF611 ZNF614
